Paper: PMC9219551
Gene lists read by software from the paper's tables and supplementary files (Rummagene). Names were converted to human gene symbols, whatever the organism studied; row order is not kept.

Column: fimmu-13-844025.nxml--Gene_symbol; fimmu-13-844025.nxml--Hub_gene
Caption: mean expression levels of the 10 hub genes on each visit are listed in **Table 2**  The expression levels of hub genes during follow-upIRF7IFI35IFIT3ISG15OAS1MX2OASLIFI6IFITM1IFIH1
Genes (10): IFITM1, IRF7, IFI6, IFI35, MX2, OASL, IFIT3, OAS1, ISG15, IFIH1
